Paper: PMC12210515
Source: Rummagene, which extracts columns of genes from supplementary tables. Genes are given as human symbols even where the study used another organism, and not in the table's order.

Column: 12885_2025_14441_MOESM5_ESM.docx-0-Gene
Genes (66): WEE1 CCNA2 RRM2 ZNF207 ANAPC1 INCENP DTL TXN PHB2 CDK1 TOP3A TOPBP1 CDC7 CDC45 SRSF2 PSMA5 SMC2 RBM39 XPO1 SUPT5H MAD2L1 KIF11 RBBP4 CDC6 MTOR RCC1 RRM1 RPS14 ESPL1 CHEK1 PSMD14 FBXO5 PSMB1 RAN RACGAP1 TOP1 MCM3AP RPS9 NRF1 PPP2R1A EIF4E BMS1 GAPDH PRPF19 PLK1 UBE2I HAUS4 CHAF1B MCM7 HYOU1 YBX1 BIRC5 SRSF1 SOD1 PRMT1 AURKA NUTF2 TIMELESS TPX2 AURKB RPL11 SRSF3 DKC1 RAD21 ATR RUVBL2
